Paper: PMC11965781
Gene lists read by software from the paper's tables and supplementary files (Rummagene). Names were converted to human gene symbols, whatever the organism studied; row order is not kept.

Column: WRNA-16-e70008.nxml-TABLE_1-Ribosomal_protein
Genes (40): RPL10, RPL13, RPL14, RPL17, RPL18, RPL18A, RPL22, RPL23A, RPL24, RPL26, RPL27, RPL27A, RPL28, RPL3, RPL30, RPL31, RPL38, RPL4, RPL5, RPL8, RPL9, RPLP2, RPS10, RPS11, RPS13, RPS15A, RPS18, RPS2, RPS23, RPS24, RPS25, RPS26, RPS27, RPS4X, RPS5, RPS6, RPS7, RPS8, RPS9, RPSA

Column: WRNA-16-e70008.nxml-TABLE_2-Protein_name
Genes (97): AGO2, AKAP8L, ATXN2, ATXN2L, BYSL, CAPRIN1, CDC5L, DDX1, DDX20, DDX21, DDX23, DDX3X, DDX41, DHX15, EFTUD2, EIF3D, EIF4E, ELAVL1, EPRS1, ESS2, EXOSC10, EXOSC5, EXOSC7, EXOSC9, FMR1, FUBP3, FUS, FXR1, FXR2, G3BP1, GEMIN2, GEMIN4, GEMIN5, GEMIN6, GEMIN8, GIGYF2, HNRNPA2B1, HNRNPA3, HNRNPC, HNRNPD, HNRNPF, HNRNPM, HNRNPU, ILF3, KHSRP, LARP1, MOV10, MTREX, NONO, NUDT21, NVL, PABPC4, PRPF19, PRPF3, PRPF31, PRPF4, PRPF6, PRRC2C, PURA, RAVER1, RBM10, RBM14, RBM17, RBM39, RBMX, SART1, SF3B1, SF3B2, SF3B3, SFPQ, SNRNP70, SNRPA, SNRPA1, SNRPD2, SNRPG, SRSF1, SRSF3, SRSF4, SRSF6, SRSF9, STRAP, SYNCRIP, TAF15, TARDBP, THRAP3, TRA2A, TRA2B, U2AF2, UBA52, UBAP2L, UPF1, YBX1, YBX3, YTHDF1, YTHDF2, YTHDF3, ZCCHC8
